Paper: PMC5268430
Gene lists read by software from the paper's tables and supplementary files (Rummagene). Names were converted to human gene symbols, whatever the organism studied; row order is not kept.

Column: pbio.2000731.s009.xlsx-Figure_3C-Unnamed_0
Caption: The underlying data for panels B, C, and D can be found in the **S1 Data**  Data supporting the figures.Data supporting the figures.(XLSX)  Click here for additional data file
Genes (5): ATM MDM2 ATR CDKN1A TP53

Column: pbio.2000731.s009.xlsx-Figure5B-Unnamed_0
Caption: The underlying data for panels B, C, and D can be found in the **S1 Data**  Data supporting the figures.Data supporting the figures.(XLSX)  Click here for additional data file
Genes (6): XRCC6 PRKDC XRCC4 APLF XRCC5 DCLRE1C

Column: pbio.2000731.s009.xlsx-Figure_7E-Unnamed_0
Caption: The underlying data for panels B, C, and D can be found in the **S1 Data**  Data supporting the figures.Data supporting the figures.(XLSX)  Click here for additional data file
Genes (9): PIK3CA PTEN APOBEC3G KEAP1 APOBEC3B NFE2L2 SOX2 APOBEC2 APOBEC3C
